Paper: PMC12371228
Gene lists read by software from the paper's tables and supplementary files (Rummagene). Names were converted to human gene symbols, whatever the organism studied; row order is not kept.

Column: sj-xlsx-1-blc-10.1177_23523735251370895.xlsx-Table_S1-Signature_genes
Genes (341): EPB41L4B, MAP2K6, MYH2, PHLDA1, C1QTNF7, CRCP, DELE1, PTGS2, KDELR1, CLXN, NTRK3, CDH10, ERMAP, ALDH3A1, ERBB2, E2F4, KLRF1, PARP8, FGFR4, GPAT2, HSD17B2, ZBED5, SPRR2F, DNAAF8, RB1, ABCC4, AZGP1, AEBP1, RCC2, KITLG, COXFA4L3, CDH3, EDNRA, IGSF1, KIFC1, IGF1, ARFGEF1, WDFY1, P4HA3, MAX, PCDHGA10, ARID4B, EBF1, CCNA2, SSC5D, LRBA, PALLD, ACAT2, MYO1E, CFAP91, POLR1H, TMEM184B, CDKN2A, SLC18B1, KCNK13, MMP1, COX20, ATXN7, GAPDH, GSTT1, ERVMER34-1, MYBL2, MPPED1, SPRY4, STEAP4, SUSD2, GBP1, COL8A2, TROAP, TP53, BFAR, MVB12B, WNT5A, TRIO, NUP210, MAL, DCC, UBAC2, RAB15, POLR2F, BCL2L1, MED28, GALR2, RPS6KA1, PMVK, BAD, FGF5, MGP, ID4, MARCHF7, ATG4C, MST1R, ANXA10, OSGIN1, ANPEP, NCLN, TAGLN, TLR5, DAB2, KLHDC4, BCL2, MAP3K14, GEMIN7, SFRP2, SGCD, CAMK2G, ITGBL1, VEGFA, HSF1, GSTM4, ACTA2, DACT3, CRH, IL1R1, PDGFRL, TMT1B, DAP, COL17A1, NT5E, GPLD1, CCNG1, TGIF1, RPRM, CD177, ZNF347, IGFBP2, PCDHGA1, FAM117B, TAP1, PCDH19, ISLR, SDF2L1, CDC25C, EHF, ATOX1, FOXC2, FOSL1, CYP1A2, GRAMD2A, MT1E, CALML3, CREB3L2, PCNA, RIF1, HS3ST2, NOG, SLC11A2, SERPINB11, LIMCH1, GSTP1, TGFBR2, RPS25, SMOC1, GAD2, HSD17B7, SF3A1, CFTR, GATA1, KPNA7, SPP1, SFTPA2, KRT23, BOC, EIF3C, MAP4K4, SYPL1, CDKN1B, KLHDC9, TNFSF10, PDGFB, HS3ST1, TGS1, TRMT5, SMIM15, MMP14, CCNE1, MANF, DSG2, STIM2, CERCAM, CDKN1A, AVL9, LIN52, CALU, KISS1, PLA2G4F, HBB, SLC16A1, MSRB3, ENAH, AKAP7, SPNS2, MESP1, RGS4, ST18, MISO1, MYL9, FOXL2, TMT1A, E2F1, ZSWIM6, E2F5, FOS, SEPTIN9, CDK7, TMEM254, NECTIN2, TICRR, PRSS2, MCTP2, INTS6L, CES1, COPG1, MYC, PIGZ, DPP4, SNX16, CCDC80, P2RY6, MMUT, UGT2B15, BMP6, FOXO6, STAT3, SLC10A4, RPL6, FAM135B, COL6A2, NFKB1, NOP14, GUF1, VNN2, TOX3, HSPA5, HMGXB3, OSTC, HAUS7, MMP16, SURF4, MAPK8, SHH, RMND5B, MITF, NUP43, PPP1R3E, TNFRSF1A, TIMP2, LMCD1, TACC3, IGF2R, EPHB6, MAPK9, JUN, SCGB3A1, E2F2, SCN2A, EDEM1, PHF5A, GSTM5, OXTR, ALDH5A1, BZW2, CLIC3, RRBP1, C11orf86, LRRC51, AKR1B1, TNS1, TNFAIP1, TOMM40, GSTM3, RGS9BP, FMNL2, PXDN, GABBR2, SKIL, GEM, PTX3, COMP, MAPK12, PPP1R12A, BST2, EFEMP1, SLC6A15, KMT2A, KDR, CSAD, GAS6, TPST1, TRMT1, FZD1, TCEA3, CDK8, ANXA5, SOD1, FLNB, SLC39A2, C1orf198, ADAT2, TNF, LDHB, CENPE, DHCR7, MECOM, CLDN9, KISS1R, IFI27, PPP6R3, NOS2, TRAF4, DBNDD1, NEB, SKIC2, CDKN2C, CHP2, CDK1, ATP6V0A1, FAM219A, JUNB, CLIC1, LYN, SP8, KAT2B, MAP4K3, ELN, CCND3, LARP7, SULT1C2, RBL2, PCMTD2, PTHLH, SP1, MXD1, HLA-G, ICAM1, TPM1, CSDC2, PEA15, PRSS27, TMED10, TNK2
